Paper: PMC8934352
Gene lists read by software from the paper's tables and supplementary files (Rummagene). Names were converted to human gene symbols, whatever the organism studied; row order is not kept.

Column: 41419_2022_4694_MOESM1_ESM.docx-2-Primary_antibody
Caption: polymerase chain reaction (RT-qPCR). ChIP antibodies and qPCR primers are listed in Supplementary Table **S4**  Supplementary Materials and Methods
Genes (6): ENO2 NKX3-1 PKLR ZBTB10 KLK3 CHGA
